Paper: PMC11988555
Gene lists read by software from the paper's tables and supplementary files (Rummagene). Names were converted to human gene symbols, whatever the organism studied; row order is not kept.

Column: ijms-26-02989.nxml-Table_1-Gene_Symbol
Genes (9): ACTB BLOC1S3 CAMP CXCL1 IL17A IL17B IL17C IL17D IL17F
